Paper: PMC12882372
Gene lists read by software from the paper's tables and supplementary files (Rummagene). Names were converted to human gene symbols, whatever the organism studied; row order is not kept.

Column: 13578_2025_1529_MOESM1_ESM.docx-1-Gene
Genes (7): DGAT2 GAPDH VEGFA PGF CA9 CD36 SCD
